Paper: PMC12259948
Source: Rummagene, which extracts columns of genes from supplementary tables. Genes are given as human symbols even where the study used another organism, and not in the table's order.

Column: 41419_2025_7818_MOESM1_ESM.pdf-0-SFRP2
Genes (26): ACKR3, BHLHE40, CPXM2, CRISPLD2, CRLF1, CYGB, ECHDC3, ELN, ETV1, GAS1, HSD17B7, ID2, IFI44L, IGF1, INSIG1, IRX5, KCNK2, NREP, PARP2, PRDM8, PTGFRN, SCD, SRGN, SSX2IP, STMN3, TRPA1
